Paper: PMC3836776 (part 15 of 16)
Source: Rummagene, which extracts columns of genes from supplementary tables. Genes are given as human symbols even where the study used another organism, and not in the table's order.

Column: pone.0079886.s007.xlsx-Downregulated_miRNAs-Unnamed_253
Caption: **Data S7**  List of predicted targets of differentially regulated miRNAs using miRecords and Targetscan software. (XLSX)  Click here for additional data file
Genes (10): ADAM10, COL4A3, COX10, ITGB8, PLEKHB1, RSL1D1, SETD7, SLC44A1, TRAK2, UBE2D1

Column: pone.0079886.s007.xlsx-Downregulated_miRNAs-Unnamed_254
Caption: **Data S7**  List of predicted targets of differentially regulated miRNAs using miRecords and Targetscan software. (XLSX)  Click here for additional data file
Genes (9): ADD3, ATP2B2, LY75, PHLPP2, PRDM13, SAMD4B, SFMBT1, SLC4A7, UBN1

Column: pone.0079886.s007.xlsx-Downregulated_miRNAs-Unnamed_255
Caption: **Data S7**  List of predicted targets of differentially regulated miRNAs using miRecords and Targetscan software. (XLSX)  Click here for additional data file
Genes (8): CHRNA1, GRK2, LMO3, PLEKHA6, PRKD3, SHB, SLC5A3, USP32

Column: pone.0079886.s007.xlsx-Downregulated_miRNAs-Unnamed_256
Caption: **Data S7**  List of predicted targets of differentially regulated miRNAs using miRecords and Targetscan software. (XLSX)  Click here for additional data file
Genes (9): AEBP2, HMGCR, PLEKHM1, RAG1, SLITRK4, SMAD5, SOX11, SRSF2, USP42

Column: pone.0079886.s007.xlsx-Downregulated_miRNAs-Unnamed_257
Caption: **Data S7**  List of predicted targets of differentially regulated miRNAs using miRecords and Targetscan software. (XLSX)  Click here for additional data file
Genes (9): AGTR2, ARHGEF17, IL1R1, RALA, SGIP1, SMAD5, SMC1A, SOX5, USP6

Column: pone.0079886.s007.xlsx-Downregulated_miRNAs-Unnamed_258
Caption: **Data S7**  List of predicted targets of differentially regulated miRNAs using miRecords and Targetscan software. (XLSX)  Click here for additional data file
Genes (9): AKAP11, GIT2, RASGEF1B, REEP3, RUNX1, SGK1, SNX27, SPATA2, UTP14C

Column: pone.0079886.s007.xlsx-Downregulated_miRNAs-Unnamed_259
Caption: **Data S7**  List of predicted targets of differentially regulated miRNAs using miRecords and Targetscan software. (XLSX)  Click here for additional data file
Genes (9): AKAP9, EZR, MARF1, MTUS1, RBMS1, SH3GLB1, SMAD5, SPOCK3, SPTLC3

Column: pone.0079886.s007.xlsx-Downregulated_miRNAs-Unnamed_260
Caption: **Data S7**  List of predicted targets of differentially regulated miRNAs using miRecords and Targetscan software. (XLSX)  Click here for additional data file
Genes (9): ALCAM, ITPRID2, LHX8, REPS2, SH3KBP1, SH3PXD2A, SPOPL, SPRY1, VPS54

Column: pone.0079886.s007.xlsx-Downregulated_miRNAs-Unnamed_261
Caption: **Data S7**  List of predicted targets of differentially regulated miRNAs using miRecords and Targetscan software. (XLSX)  Click here for additional data file
Genes (9): AMD1, FAM13C, PPARA, RREB1, SHANK3, SOCS5, SPTBN4, STIM1, XYLT2

Column: pone.0079886.s007.xlsx-Downregulated_miRNAs-Unnamed_262
Caption: **Data S7**  List of predicted targets of differentially regulated miRNAs using miRecords and Targetscan software. (XLSX)  Click here for additional data file
Genes (9): AMPD3, BAZ2A, PRRG1, SCN1A, SKP1, SMAD2, STRBP, SYT7, YWHAG

Column: pone.0079886.s007.xlsx-Downregulated_miRNAs-Unnamed_263
Caption: **Data S7**  List of predicted targets of differentially regulated miRNAs using miRecords and Targetscan software. (XLSX)  Click here for additional data file
Genes (9): ANKRD28, DRD1, LEPR, SERTAD3, SLC25A37, SOX13, SYCP3, TBL1XR1, YY1

Column: pone.0079886.s007.xlsx-Downregulated_miRNAs-Unnamed_264
Caption: **Data S7**  List of predicted targets of differentially regulated miRNAs using miRecords and Targetscan software. (XLSX)  Click here for additional data file
Genes (9): ANKS1B, ATP1A2, GTF2IRD2B, SLITRK5, SP4, STK39, TEF, TFRC, TUT4

Column: pone.0079886.s007.xlsx-Downregulated_miRNAs-Unnamed_265
Caption: **Data S7**  List of predicted targets of differentially regulated miRNAs using miRecords and Targetscan software. (XLSX)  Click here for additional data file
Genes (9): API5, CIC, EDNRB, MED13L, PLEKHG7, SMARCA1, TFEC, UBASH3B, ZDHHC15

Column: pone.0079886.s007.xlsx-Downregulated_miRNAs-Unnamed_266
Caption: **Data S7**  List of predicted targets of differentially regulated miRNAs using miRecords and Targetscan software. (XLSX)  Click here for additional data file
Genes (9): ANO4, ARF6, GABRB1, LAMA3, PDS5A, SMARCA2, TIAL1, TLE4, ZFP36L1

Column: pone.0079886.s007.xlsx-Downregulated_miRNAs-Unnamed_267
Caption: **Data S7**  List of predicted targets of differentially regulated miRNAs using miRecords and Targetscan software. (XLSX)  Click here for additional data file
Genes (8): ADH5, ARFGEF1, OCRL, SATB2, SMOX, TLK1, TNRC6A, ZMYND11

Column: pone.0079886.s007.xlsx-Downregulated_miRNAs-Unnamed_268
Caption: **Data S7**  List of predicted targets of differentially regulated miRNAs using miRecords and Targetscan software. (XLSX)  Click here for additional data file
Genes (9): ARHGAP26, CXXC5, IL1A, PKD2, SNRPN, TMED5, TNKS2, TPP2, ZMYND8

Column: pone.0079886.s007.xlsx-Downregulated_miRNAs-Unnamed_269
Caption: **Data S7**  List of predicted targets of differentially regulated miRNAs using miRecords and Targetscan software. (XLSX)  Click here for additional data file
Genes (8): ARHGEF12, ATXN1, CYP1B1, RAB14, SNTB2, TMEM39B, TRPM3, USP6NL

Column: pone.0079886.s007.xlsx-Downregulated_miRNAs-Unnamed_270
Caption: **Data S7**  List of predicted targets of differentially regulated miRNAs using miRecords and Targetscan software. (XLSX)  Click here for additional data file
Genes (8): ARL13B, CDKN1A, SLC26A2, SNURF, TOB2, TOLLIP, TUBA4A, USP9X

Column: pone.0079886.s007.xlsx-Downregulated_miRNAs-Unnamed_271
Caption: **Data S7**  List of predicted targets of differentially regulated miRNAs using miRecords and Targetscan software. (XLSX)  Click here for additional data file
Genes (8): APP, ARL3, IDS, KLF2, SORCS3, TPBG, TWIST1, VTI1A

Column: pone.0079886.s007.xlsx-Downregulated_miRNAs-Unnamed_272
Caption: **Data S7**  List of predicted targets of differentially regulated miRNAs using miRecords and Targetscan software. (XLSX)  Click here for additional data file
Genes (8): CXCL8, MTM1, NAAA, NLK, SOX2, TRAM1, UBFD1, XKR4

Column: pone.0079886.s007.xlsx-Downregulated_miRNAs-Unnamed_273
Caption: **Data S7**  List of predicted targets of differentially regulated miRNAs using miRecords and Targetscan software. (XLSX)  Click here for additional data file
Genes (8): ATP13A4, AZIN1, JPT1, MTR, SP1, TRIM2, UBR1, YTHDF3

Column: pone.0079886.s007.xlsx-Downregulated_miRNAs-Unnamed_274
Caption: **Data S7**  List of predicted targets of differentially regulated miRNAs using miRecords and Targetscan software. (XLSX)  Click here for additional data file
Genes (8): ATP7A, JPT1, MYO5A, RAP1B, SP4, TSC22D2, USP25, ZFX

Column: pone.0079886.s007.xlsx-Downregulated_miRNAs-Unnamed_275
Caption: **Data S7**  List of predicted targets of differentially regulated miRNAs using miRecords and Targetscan software. (XLSX)  Click here for additional data file
Genes (8): AXIN1, EPC2, HIF1A, PROS1, SPCS2, UBN1, VCPIP1, ZZZ3

Column: pone.0079886.s007.xlsx-Downregulated_miRNAs-Unnamed_276
Caption: **Data S7**  List of predicted targets of differentially regulated miRNAs using miRecords and Targetscan software. (XLSX)  Click here for additional data file
Genes (7): AXIN2, ERC2, OCRL, PEX2, SRF, USP46, VEZF1

Column: pone.0079886.s007.xlsx-Downregulated_miRNAs-Unnamed_277
Caption: **Data S7**  List of predicted targets of differentially regulated miRNAs using miRecords and Targetscan software. (XLSX)  Click here for additional data file
Genes (7): B3GNT2, CCND2, GLCE, PCSK1, SRP19, VCPIP1, WAC

Column: pone.0079886.s007.xlsx-Downregulated_miRNAs-Unnamed_278
Caption: **Data S7**  List of predicted targets of differentially regulated miRNAs using miRecords and Targetscan software. (XLSX)  Click here for additional data file
Genes (7): BAG4, CD69, FNBP4, NSD3, SLC26A4, ST6GALNAC3, WDFY1

Column: pone.0079886.s007.xlsx-Downregulated_miRNAs-Unnamed_279
Caption: **Data S7**  List of predicted targets of differentially regulated miRNAs using miRecords and Targetscan software. (XLSX)  Click here for additional data file
Genes (7): ANKRD34B, BCAT2, DOCK9, EZH1, STX12, WNK3, WWP1

Column: pone.0079886.s007.xlsx-Downregulated_miRNAs-Unnamed_280
Caption: **Data S7**  List of predicted targets of differentially regulated miRNAs using miRecords and Targetscan software. (XLSX)  Click here for additional data file
Genes (7): BCKDK, ERBIN, FLT1, JADE2, KMT5B, YY1, ZDHHC17

Column: pone.0079886.s007.xlsx-Downregulated_miRNAs-Unnamed_281
Caption: **Data S7**  List of predicted targets of differentially regulated miRNAs using miRecords and Targetscan software. (XLSX)  Click here for additional data file
Genes (7): BCL9L, GAB1, NPTN, SLC25A53, SYNE2, ZBTB33, ZFHX4

Column: pone.0079886.s007.xlsx-Downregulated_miRNAs-Unnamed_282
Caption: **Data S7**  List of predicted targets of differentially regulated miRNAs using miRecords and Targetscan software. (XLSX)  Click here for additional data file
Genes (7): BDP1, KPNA2, RGS17, TAF5, TMEM236, ZC3H14, ZIC4

Column: pone.0079886.s007.xlsx-Downregulated_miRNAs-Unnamed_283
Caption: **Data S7**  List of predicted targets of differentially regulated miRNAs using miRecords and Targetscan software. (XLSX)  Click here for additional data file
Genes (7): BHLHE40, BMPR2, DNAJB9, GGNBP2, GOPC, TDG, ZFP91

Column: pone.0079886.s007.xlsx-Downregulated_miRNAs-Unnamed_284
Caption: **Data S7**  List of predicted targets of differentially regulated miRNAs using miRecords and Targetscan software. (XLSX)  Click here for additional data file
Genes (7): ABCC5, BMP2, CDK16, SERBP1, TMBIM6, ZFYVE16, ZNF697

Column: pone.0079886.s007.xlsx-Downregulated_miRNAs-Unnamed_285
Caption: **Data S7**  List of predicted targets of differentially regulated miRNAs using miRecords and Targetscan software. (XLSX)  Click here for additional data file
Genes (7): ABHD2, BMPR2, ICE2, NSF, RHOC, TFDP2, ZHX1

Column: pone.0079886.s007.xlsx-Downregulated_miRNAs-Unnamed_286
Caption: **Data S7**  List of predicted targets of differentially regulated miRNAs using miRecords and Targetscan software. (XLSX)  Click here for additional data file
Genes (7): ACSL4, BRD1, CAVIN4, NEFL, RAB11FIP1, TFRC, ZIC4

Column: pone.0079886.s007.xlsx-Downregulated_miRNAs-Unnamed_287
Caption: **Data S7**  List of predicted targets of differentially regulated miRNAs using miRecords and Targetscan software. (XLSX)  Click here for additional data file
Genes (6): AMD1, BRMS1L, RTL5, SEMA3A, TIAM1, ZNF148

Column: pone.0079886.s007.xlsx-Downregulated_miRNAs-Unnamed_288
Caption: **Data S7**  List of predicted targets of differentially regulated miRNAs using miRecords and Targetscan software. (XLSX)  Click here for additional data file
Genes (7): BZW1, CANX, KDM1B, MEF2D, RAB11FIP1, TMEM108, ZNF281

Column: pone.0079886.s007.xlsx-Downregulated_miRNAs-Unnamed_289
Caption: **Data S7**  List of predicted targets of differentially regulated miRNAs using miRecords and Targetscan software. (XLSX)  Click here for additional data file
Genes (7): AP3B1, EDRF1, GDF11, OSBPL8, TMEM135, TNRC6B, ZNF407

Column: pone.0079886.s007.xlsx-Downregulated_miRNAs-Unnamed_290
Caption: **Data S7**  List of predicted targets of differentially regulated miRNAs using miRecords and Targetscan software. (XLSX)  Click here for additional data file
Genes (7): BCL6, CELF2, EMSY, TNKS2, TOB1, YPEL2, ZNF607

Column: pone.0079886.s007.xlsx-Downregulated_miRNAs-Unnamed_291
Caption: **Data S7**  List of predicted targets of differentially regulated miRNAs using miRecords and Targetscan software. (XLSX)  Click here for additional data file
Genes (6): ATP8B1, BMPR2, CREB5, SAR1B, SMCO4, UBE2A

Column: pone.0079886.s007.xlsx-Downregulated_miRNAs-Unnamed_292
Caption: **Data S7**  List of predicted targets of differentially regulated miRNAs using miRecords and Targetscan software. (XLSX)  Click here for additional data file
Genes (6): CELF4, INTS6, NFIA, PCGF6, TMEM260, UBE2O

Column: pone.0079886.s007.xlsx-Downregulated_miRNAs-Unnamed_293
Caption: **Data S7**  List of predicted targets of differentially regulated miRNAs using miRecords and Targetscan software. (XLSX)  Click here for additional data file
Genes (6): BTBD10, C14orf39, GLIS3, HRCT1, SMAD6, THEMIS

Column: pone.0079886.s007.xlsx-Downregulated_miRNAs-Unnamed_294
Caption: **Data S7**  List of predicted targets of differentially regulated miRNAs using miRecords and Targetscan software. (XLSX)  Click here for additional data file
Genes (6): CACYBP, FAM135B, KPNA3, MIDEAS, PRKCE, WAC

Column: pone.0079886.s007.xlsx-Downregulated_miRNAs-Unnamed_295
Caption: **Data S7**  List of predicted targets of differentially regulated miRNAs using miRecords and Targetscan software. (XLSX)  Click here for additional data file
Genes (6): CACNG2, DCAF8, GATA6, LMBRD2, PHAF1, TOPORS

Column: pone.0079886.s007.xlsx-Downregulated_miRNAs-Unnamed_296
Caption: **Data S7**  List of predicted targets of differentially regulated miRNAs using miRecords and Targetscan software. (XLSX)  Click here for additional data file
Genes (6): CBX7, CDK19, CSDE1, FOXG1, GID4, WDTC1

Column: pone.0079886.s007.xlsx-Downregulated_miRNAs-Unnamed_297
Caption: **Data S7**  List of predicted targets of differentially regulated miRNAs using miRecords and Targetscan software. (XLSX)  Click here for additional data file
Genes (6): ARK2N, C2CD2, CHD7, RAD21, SS18, WNT11

Column: pone.0079886.s007.xlsx-Downregulated_miRNAs-Unnamed_298
Caption: **Data S7**  List of predicted targets of differentially regulated miRNAs using miRecords and Targetscan software. (XLSX)  Click here for additional data file
Genes (5): C1orf21, CIB2, PCGF3, UBR5, XBP1

Column: pone.0079886.s007.xlsx-Downregulated_miRNAs-Unnamed_299
Caption: **Data S7**  List of predicted targets of differentially regulated miRNAs using miRecords and Targetscan software. (XLSX)  Click here for additional data file
Genes (6): CLEC2D, DYRK2, ENAH, KLF13, SUCO, ZDHHC23

Column: pone.0079886.s007.xlsx-Downregulated_miRNAs-Unnamed_300
Caption: **Data S7**  List of predicted targets of differentially regulated miRNAs using miRecords and Targetscan software. (XLSX)  Click here for additional data file
Genes (6): AP5S1, CMIP, TMEM64, TRAM2, UBE2J1, ZFAND5

Column: pone.0079886.s007.xlsx-Downregulated_miRNAs-Unnamed_301
Caption: **Data S7**  List of predicted targets of differentially regulated miRNAs using miRecords and Targetscan software. (XLSX)  Click here for additional data file
Genes (6): APPL1, CXCL5, NEXMIF, RASD1, RPRD1B, ZFP42

Column: pone.0079886.s007.xlsx-Downregulated_miRNAs-Unnamed_302
Caption: **Data S7**  List of predicted targets of differentially regulated miRNAs using miRecords and Targetscan software. (XLSX)  Click here for additional data file
Genes (6): DDX3X, DIPK2A, GRIA3, NIPA2, SAR1B, ZFYVE9

Column: pone.0079886.s007.xlsx-Downregulated_miRNAs-Unnamed_303
Caption: **Data S7**  List of predicted targets of differentially regulated miRNAs using miRecords and Targetscan software. (XLSX)  Click here for additional data file
Genes (6): ARHGAP28, DDX6, FAM193A, FZD10, JPT1, ZIC2

Column: pone.0079886.s007.xlsx-Downregulated_miRNAs-Unnamed_304
Caption: **Data S7**  List of predicted targets of differentially regulated miRNAs using miRecords and Targetscan software. (XLSX)  Click here for additional data file
Genes (6): AFF3, C5orf15, DNAJC13, GNB5, TRIO, ZIC3

Column: pone.0079886.s007.xlsx-Downregulated_miRNAs-Unnamed_305
Caption: **Data S7**  List of predicted targets of differentially regulated miRNAs using miRecords and Targetscan software. (XLSX)  Click here for additional data file
Genes (6): C6orf62, CPSF6, DOCK3, MKI67, ZNF281, ZNF385A

Column: pone.0079886.s007.xlsx-Downregulated_miRNAs-Unnamed_306
Caption: **Data S7**  List of predicted targets of differentially regulated miRNAs using miRecords and Targetscan software. (XLSX)  Click here for additional data file
Genes (6): COL13A1, DUSP10, NR4A3, TMEM243, ZFYVE26, ZNF462

Column: pone.0079886.s007.xlsx-Downregulated_miRNAs-Unnamed_307
Caption: **Data S7**  List of predicted targets of differentially regulated miRNAs using miRecords and Targetscan software. (XLSX)  Click here for additional data file
Genes (6): ABI2, BTG2, EIF4G3, RAD51AP1, TMEM245, ZDHHC17

Column: pone.0079886.s007.xlsx-Downregulated_miRNAs-Unnamed_308
Caption: **Data S7**  List of predicted targets of differentially regulated miRNAs using miRecords and Targetscan software. (XLSX)  Click here for additional data file
Genes (6): ADIPOR1, CAP2, EP300, EXOC5, IQGAP2, RGL1

Column: pone.0079886.s007.xlsx-Downregulated_miRNAs-Unnamed_309
Caption: **Data S7**  List of predicted targets of differentially regulated miRNAs using miRecords and Targetscan software. (XLSX)  Click here for additional data file
Genes (6): AGPAT5, CAST, DIP2A, ETV1, IGF2BP1, NFAT5

Column: pone.0079886.s007.xlsx-Downregulated_miRNAs-Unnamed_310
Caption: **Data S7**  List of predicted targets of differentially regulated miRNAs using miRecords and Targetscan software. (XLSX)  Click here for additional data file
Genes (6): ANTXR2, CBX3, ETV5, EXOC5, IGF2BP3, MYO1D

Column: pone.0079886.s007.xlsx-Downregulated_miRNAs-Unnamed_311
Caption: **Data S7**  List of predicted targets of differentially regulated miRNAs using miRecords and Targetscan software. (XLSX)  Click here for additional data file
Genes (6): AP1S2, BCL2L11, CCAR1, CORIN, PIEZO2, TMEM131L

Column: pone.0079886.s007.xlsx-Downregulated_miRNAs-Unnamed_312
Caption: **Data S7**  List of predicted targets of differentially regulated miRNAs using miRecords and Targetscan software. (XLSX)  Click here for additional data file
Genes (6): AP1S3, API5, BICD2, CCDC25, MINDY2, NOVA1

Column: pone.0079886.s007.xlsx-Downregulated_miRNAs-Unnamed_313
Caption: **Data S7**  List of predicted targets of differentially regulated miRNAs using miRecords and Targetscan software. (XLSX)  Click here for additional data file
Genes (6): ATP1B3, CBFA2T3, CCNJ, KDM2A, NEDD4L, NFAT5

Column: pone.0079886.s007.xlsx-Downregulated_miRNAs-Unnamed_314
Caption: **Data S7**  List of predicted targets of differentially regulated miRNAs using miRecords and Targetscan software. (XLSX)  Click here for additional data file
Genes (5): ATRX, CD44, FBXW7, MAP3K2, SASH1

Column: pone.0079886.s007.xlsx-Downregulated_miRNAs-Unnamed_315
Caption: **Data S7**  List of predicted targets of differentially regulated miRNAs using miRecords and Targetscan software. (XLSX)  Click here for additional data file
Genes (5): ARHGEF18, ARPP19, BAALC, CDC25A, FMR1

Column: pone.0079886.s007.xlsx-Downregulated_miRNAs-Unnamed_316
Caption: **Data S7**  List of predicted targets of differentially regulated miRNAs using miRecords and Targetscan software. (XLSX)  Click here for additional data file
Genes (5): BIRC6, CDC42BPB, CMPK1, DBF4, FNDC5

Column: pone.0079886.s007.xlsx-Downregulated_miRNAs-Unnamed_317
Caption: **Data S7**  List of predicted targets of differentially regulated miRNAs using miRecords and Targetscan software. (XLSX)  Click here for additional data file
Genes (5): CELF4, CFL2, CRIM1, FOXP4, NEBL

Column: pone.0079886.s007.xlsx-Downregulated_miRNAs-Unnamed_318
Caption: **Data S7**  List of predicted targets of differentially regulated miRNAs using miRecords and Targetscan software. (XLSX)  Click here for additional data file
Genes (5): CGGBP1, DDX17, GALNT1, TMEM127, UBR7

Column: pone.0079886.s007.xlsx-Downregulated_miRNAs-Unnamed_319
Caption: **Data S7**  List of predicted targets of differentially regulated miRNAs using miRecords and Targetscan software. (XLSX)  Click here for additional data file
Genes (5): CHD6, GNAZ, GOLM2, NPLOC4, POU4F1

Column: pone.0079886.s007.xlsx-Downregulated_miRNAs-Unnamed_320
Caption: **Data S7**  List of predicted targets of differentially regulated miRNAs using miRecords and Targetscan software. (XLSX)  Click here for additional data file
Genes (5): ATG16L1, CCDC47, CHERP, HNRNPA1, SMAD4

Column: pone.0079886.s007.xlsx-Downregulated_miRNAs-Unnamed_321
Caption: **Data S7**  List of predicted targets of differentially regulated miRNAs using miRecords and Targetscan software. (XLSX)  Click here for additional data file
Genes (5): CCDC6, CHSY1, IGSF22, KIF26B, TSPAN2

Column: pone.0079886.s007.xlsx-Downregulated_miRNAs-Unnamed_322
Caption: **Data S7**  List of predicted targets of differentially regulated miRNAs using miRecords and Targetscan software. (XLSX)  Click here for additional data file
Genes (5): ABI2, CD47, CKAP2, FHIP2A, SOBP

Column: pone.0079886.s007.xlsx-Downregulated_miRNAs-Unnamed_323
Caption: **Data S7**  List of predicted targets of differentially regulated miRNAs using miRecords and Targetscan software. (XLSX)  Click here for additional data file
Genes (5): CDCA7, CLCN3, KLHL28, NBR1, NETO2

Column: pone.0079886.s007.xlsx-Downregulated_miRNAs-Unnamed_324
Caption: **Data S7**  List of predicted targets of differentially regulated miRNAs using miRecords and Targetscan software. (XLSX)  Click here for additional data file
Genes (5): CDON, CLCN5, ECT2, KLHL32, NAB1

Column: pone.0079886.s007.xlsx-Downregulated_miRNAs-Unnamed_325
Caption: **Data S7**  List of predicted targets of differentially regulated miRNAs using miRecords and Targetscan software. (XLSX)  Click here for additional data file
Genes (5): CLOCK, LMNA, N4BP2L1, TRAPPC14, ZFAND5

Column: pone.0079886.s007.xlsx-Downregulated_miRNAs-Unnamed_327
Caption: **Data S7**  List of predicted targets of differentially regulated miRNAs using miRecords and Targetscan software. (XLSX)  Click here for additional data file
Genes (5): ADGRL3, ALKBH5, CHUK, CNOT1, SCML2

Column: pone.0079886.s007.xlsx-Downregulated_miRNAs-Unnamed_328
Caption: **Data S7**  List of predicted targets of differentially regulated miRNAs using miRecords and Targetscan software. (XLSX)  Click here for additional data file
Genes (5): CNOT6, COPS2, LSM12, TBC1D8B, TMEM50B

Column: pone.0079886.s007.xlsx-Downregulated_miRNAs-Unnamed_329
Caption: **Data S7**  List of predicted targets of differentially regulated miRNAs using miRecords and Targetscan software. (XLSX)  Click here for additional data file
Genes (5): CCP110, CNOT6L, DNAJC27, MATR3, NCK1

Column: pone.0079886.s007.xlsx-Downregulated_miRNAs-Unnamed_330
Caption: **Data S7**  List of predicted targets of differentially regulated miRNAs using miRecords and Targetscan software. (XLSX)  Click here for additional data file
Genes (5): AKAP13, CNTNAP2, CPA4, MEIS2, PRR16

Column: pone.0079886.s007.xlsx-Downregulated_miRNAs-Unnamed_331
Caption: **Data S7**  List of predicted targets of differentially regulated miRNAs using miRecords and Targetscan software. (XLSX)  Click here for additional data file
Genes (5): COL12A1, CREBZF, CRK, KMT2C, RBPMS

Column: pone.0079886.s007.xlsx-Downregulated_miRNAs-Unnamed_332
Caption: **Data S7**  List of predicted targets of differentially regulated miRNAs using miRecords and Targetscan software. (XLSX)  Click here for additional data file
Genes (5): CDK12, CPEB2, GLYR1, KLHL3, NEK1

Column: pone.0079886.s007.xlsx-Downregulated_miRNAs-Unnamed_333
Caption: **Data S7**  List of predicted targets of differentially regulated miRNAs using miRecords and Targetscan software. (XLSX)  Click here for additional data file
Genes (5): CPLX2, CSMD2, NCOA1, RYBP, SUCO

Column: pone.0079886.s007.xlsx-Downregulated_miRNAs-Unnamed_334
Caption: **Data S7**  List of predicted targets of differentially regulated miRNAs using miRecords and Targetscan software. (XLSX)  Click here for additional data file
Genes (5): CSN2, CTCF, MKNK2, NIPBL, TRAM2

Column: pone.0079886.s007.xlsx-Downregulated_miRNAs-Unnamed_335
Caption: **Data S7**  List of predicted targets of differentially regulated miRNAs using miRecords and Targetscan software. (XLSX)  Click here for additional data file
Genes (5): CSNK2A1, CTTNBP2NL, G3BP2, KLHL28, NPEPPS

Column: pone.0079886.s007.xlsx-Downregulated_miRNAs-Unnamed_336
Caption: **Data S7**  List of predicted targets of differentially regulated miRNAs using miRecords and Targetscan software. (XLSX)  Click here for additional data file
Genes (5): CTDSPL, CYCS, NNT, NR2C2, TENT5C

Column: pone.0079886.s007.xlsx-Downregulated_miRNAs-Unnamed_337
Caption: **Data S7**  List of predicted targets of differentially regulated miRNAs using miRecords and Targetscan software. (XLSX)  Click here for additional data file
Genes (5): ARHGAP12, ASAP1, CTNND2, NRG2, NUFIP1

Column: pone.0079886.s007.xlsx-Downregulated_miRNAs-Unnamed_338
Caption: **Data S7**  List of predicted targets of differentially regulated miRNAs using miRecords and Targetscan software. (XLSX)  Click here for additional data file
Genes (5): BLOC1S6, CELF2, DLG2, NRXN2, TMCC1

Column: pone.0079886.s007.xlsx-Downregulated_miRNAs-Unnamed_339
Caption: **Data S7**  List of predicted targets of differentially regulated miRNAs using miRecords and Targetscan software. (XLSX)  Click here for additional data file
Genes (5): CUL4A, DOCK4, NUFIP2, SF3B3, SMAD5

Column: pone.0079886.s007.xlsx-Downregulated_miRNAs-Unnamed_340
Caption: **Data S7**  List of predicted targets of differentially regulated miRNAs using miRecords and Targetscan software. (XLSX)  Click here for additional data file
Genes (5): DAZAP2, FLRT2, MAP3K2, PAPOLB, RCAN2

Column: pone.0079886.s007.xlsx-Downregulated_miRNAs-Unnamed_341
Caption: **Data S7**  List of predicted targets of differentially regulated miRNAs using miRecords and Targetscan software. (XLSX)  Click here for additional data file
Genes (5): CEMIP2, DCUN1D3, E2F3, PDZRN4, ZBTB6

Column: pone.0079886.s007.xlsx-Downregulated_miRNAs-Unnamed_342
Caption: **Data S7**  List of predicted targets of differentially regulated miRNAs using miRecords and Targetscan software. (XLSX)  Click here for additional data file
Genes (5): DCUN1D4, EED, ILF3, MORF4L1, PELI2

Column: pone.0079886.s007.xlsx-Downregulated_miRNAs-Unnamed_343
Caption: **Data S7**  List of predicted targets of differentially regulated miRNAs using miRecords and Targetscan software. (XLSX)  Click here for additional data file
Genes (5): DEK, EFNB1, FBXW8, PHF21A, TLE4

Column: pone.0079886.s007.xlsx-Downregulated_miRNAs-Unnamed_344
Caption: **Data S7**  List of predicted targets of differentially regulated miRNAs using miRecords and Targetscan software. (XLSX)  Click here for additional data file
Genes (5): ABHD2, DGKE, EIF1, FBXW2, PITPNB

Column: pone.0079886.s007.xlsx-Downregulated_miRNAs-Unnamed_345
Caption: **Data S7**  List of predicted targets of differentially regulated miRNAs using miRecords and Targetscan software. (XLSX)  Click here for additional data file
Genes (5): DOCK4, ESRRG, HPS5, PLCG1, ZFHX3

Column: pone.0079886.s007.xlsx-Downregulated_miRNAs-Unnamed_346
Caption: **Data S7**  List of predicted targets of differentially regulated miRNAs using miRecords and Targetscan software. (XLSX)  Click here for additional data file
Genes (5): CALM1, DPP10, FBXL5, NXPE3, POU2F2

Column: pone.0079886.s007.xlsx-Downregulated_miRNAs-Unnamed_347
Caption: **Data S7**  List of predicted targets of differentially regulated miRNAs using miRecords and Targetscan software. (XLSX)  Click here for additional data file
Genes (5): DTNA, FAM76B, PRDM1, RABGAP1, UGT1A4

Column: pone.0079886.s007.xlsx-Downregulated_miRNAs-Unnamed_348
Caption: **Data S7**  List of predicted targets of differentially regulated miRNAs using miRecords and Targetscan software. (XLSX)  Click here for additional data file
Genes (5): EBF3, FCHO2, NFAT5, RBFOX2, ZNF80

Column: pone.0079886.s007.xlsx-Downregulated_miRNAs-Unnamed_349
Caption: **Data S7**  List of predicted targets of differentially regulated miRNAs using miRecords and Targetscan software. (XLSX)  Click here for additional data file
Genes (5): EDC4, FGF7, GNB5, RBMS1, ZNF184

Column: pone.0079886.s007.xlsx-Downregulated_miRNAs-Unnamed_350
Caption: **Data S7**  List of predicted targets of differentially regulated miRNAs using miRecords and Targetscan software. (XLSX)  Click here for additional data file
Genes (5): BCL2L11, EDIL3, FLII, RHOBTB2, ZXDB

Column: pone.0079886.s007.xlsx-Downregulated_miRNAs-Unnamed_352
Caption: **Data S7**  List of predicted targets of differentially regulated miRNAs using miRecords and Targetscan software. (XLSX)  Click here for additional data file
Genes (5): AGO4, FNDC3A, HDAC4, RSBN1, STAT1
